Paper: PMC7431817
Source: Rummagene, which extracts columns of genes from supplementary tables. Genes are given as human symbols even where the study used another organism, and not in the table's order.

Column: fcell-08-00776.nxml--Parameter
Caption: Hill equation was fitted with the model described in the previous section (Figure 3, **Table 2**)  Fitting of the proposed model to the equilibrium binding of EGFK1K2K3K4K5K6K7K8K9
Genes (6): KRT9 KRT7 KRT5 KRT1 KRT3 KRT4
